Source: Rummagene, which extracts columns of genes from supplementary tables. Genes are given as human symbols even where the study used another organism, and not in the table's order.

Genes (15): COL3A1 RET WT1 RYR2 TP53 ATP7B APC OTC VHL RB1 STK11 NF2 MUTYH MEN1 PTEN
Column: v1.xml-Table_1-Gene

Paper: PMC6548468
